Source: Rummagene, which extracts columns of genes from supplementary tables. Genes are given as human symbols even where the study used another organism, and not in the table's order.

Genes (58): AGRP CCL2 CCL20 CCL3 CCL4 CD40 CHI3L1 CSF1 CSTB CTSD CTSL CX3CL1 CXCL1 CXCL16 CXCL6 EGF ESM1 FABP4 FAS GDF15 HGF IKBKG IL18 IL27 IL6 IL6R KITLG KLK11 KLK6 LEP MB MMP10 MMP12 MMP3 MMP7 MPO PECAM1 PIGF PLAUR PRL REN RETN RNASE3 S100A12 SELE SIRT2 SPON1 SRC TEK TF TNFRSF10B TNFRSF11B TNFRSF1A TNFRSF1B TNFSF10 TNFSF11 TNFSF14 VEGFD
Column: ehaf035_supplementary_data.docx-12-Protein

Genes (10): ADAMTSL1 CAMK2D KANK1 MYH7B PIM1 PPP2R3A SLC2A12 SOD2 TMPRSS6 VEGFC
Column: ehaf035_supplementary_data.docx-13-Nearest_gene

Genes (280): ABR ACO2 ACTB ADCY7 ADGRB2 AIF1L AKR1A1 AKT1 ALG3 ALKBH6 ANKRD27 ANKRD28 ANKRD36C AP2A2 ARAP1 ARFGEF3 ARHGDIA ASPSCR1 ATF6B ATG12 ATP5F1E ATP5PF AZGP1 B3GALT4 BAHCC1 BBX BCL9 BCOR BEND7 BEST4 BRD4 BRF1 BST1 CBX4 CCDC102A CCDC28B CCDC88C CCNJL CD151 CDKN1A CELF2 CEP250 CHADL CLCN2 CLCN6 CLPB COL1A1 COL5A1 CPQ CPT1A CPT1B CUL9 CYP7B1 DAXX DDIT4 DDX39B DENND1A DERL3 DGKD DGKG DNAJC24 DND1 DNM1 DTX1 DYNLL1 EEF1D EGFL8 EGLN1 EIF3B ELF4 ELF5 ENTPD8 ERV3-1 ESRRG EVPL EXOC3 FAM131B FAM81A FARP1 FBRSL1 FCER1G FKBP6 FLII FLYWCH1 FOXI2 FYB1 GCNT2 GNL1 GPR132 GPR143 GPR65 GPT2 GRIK5 GRK2 GTF3C1 GUK1 HDAC4 HEXD HGS HIBADH HPSE HRC HSD3B7 HYAL2 IGSF11 INF2 INTS3 JMJD1C KCNAB2 KCNK7 KCNQ1 KDM5C KDM6B KHDRBS3 KIF7 KRT14 LAS1L LENG8 LIMCH1 LMNA LONP1 LRRC32 LUC7L3 MAEA MAFG MAFK MAGED2 MAP1LC3A MARK4 MASP1 MAZ MBD3 MBOAT2 MCM3AP MLLT10 MRAS MRM2 MRPL55 MTA1 MYB MYO18A MYO1C MYO1E NADK NCOR2 NEDD4L NELFCD NFE2 NFIC NGEF NLGN2 NOP14 NPSR1 NR2F6 NRXN2 NT5C NTM NUCLEOLIN NUDT19 NUMBL NUP188 OSBPL5 OXSM P4HB PAFAH1B1 PAK5 PARD3 PATZ1 PCBP2 PDRG1 PDZD2 PHIP PHRF1 PIK3R2 PISD PLEKHB1 PLPPR3 PLXNB3 POU2F2 PPP1R12B PPP1R27 PPP1R9B PPP2R1A PPP2R2B PRICKLE1 PRKCH PRKD2 PRKX PRSS36 PTBP1 PTPN1 PUDP RAPGEF5 RASGRP2 RASSF7 RBM4 RECQL5 RFTN1 RHOBTB2 RILP RNF138 RPS26 RPS5 RPS8 RTN4RL1 SARM1 SBNO2 SCN3A SEMA4C SEMA6B SERBP1 SFI1 SGPL1 SHANK2 SHANK3 SHROOM2 SLC12A3 SLC1A7 SLC4A1 SLC50A1 SLC66A1 SLC75A1 SMAD2 SMAD9 SMG7 SNUPN SORBS3 SORCS2 SPATC1 SPEN SPMIP8 SPNS3 STAT3 STK11 STK25 SV2C TAF10 TAFA5 TBC1D16 TCAP TCIRG1 TELO2 TGM1 THBS3 TMEM117 TMEM184A TMEM61 TMOD1 TNFRSF8 TNRC6C TNS2 TNXB TOP3B TRAPPC9 TREX1 TRIP13 TRPC4AP TRRAP UBL4A UBXN1 UCP2 UEVLD UIMC1 UNKL UPF1 VASN VCX3B VMA22 WBP2 WDR1 WDR83 WDR86 WWP2 ZBTB12 ZC3H3 ZMYND8 ZNF138 ZNF280B ZNF511 ZNF521
Column: ehaf035_supplementary_data.docx-17-UCSC_RefGene_Name

Genes (215): ABR ACTB ADCY7 ADGRB2 AIF1L AKR1A1 AKT1 ALG3 ALKBH6 ANKRD36C ARAP1 ARFGEF3 ARHGDIA ASPSCR1 ATF6B ATG12 ATP5F1E ATP5PF B3GALT4 BAHCC1 BEND7 BEST4 BRF1 BST1 CBX4 CCDC28B CCDC88C CCNJL CD151 CDKN1A CELF2 CEP250 CHADL CLCN2 CLCN6 CLPB CLUH CNDP2 COL1A1 COL5A1 CPQ CPT1A CPT1B CUL9 CYP7B1 DAXX DDIT4 DDX39B DENND1A DGKD DGKG DNAJC24 DND1 DNM1 DTX1 DYNLL1 EEF1D EGFL8 EGLN1 EIF3B ELF4 ELF5 ERV3-1 EVPL EXOC3 FAM131B FBRSL1 FCER1G FKBP6 FLII GCNT2 GPR132 GPR65 GPT2 GRIK5 GRK2 GTF3C1 GUK1 HDAC4 HEXD HGS HIBADH HPSE HSD3B7 HYAL2 IGSF11 INF2 INTS3 JMJD1C KCNAB2 KCP KDM5C KHDRBS3 KIF7 LAS1L LENG8 LIMCH1 LMNA LRRC32 LUC7L3 MAFG MAFK MAGED2 MAP1LC3A MARK4 MBD3 MBOAT2 MCM3AP MRAS MRPL55 MYB MYO18A MYO1C MYO1E NADK NCOR2 NEDD4L NFE2 NFIC NLGN2 NRXN2 NT5C NTM NUDT19 OSBPL5 OXSM P4HB PAFAH1B1 PARD3 PHIP PHRF1 PIK3R2 PISD PLEKHB1 PLPPR3 POU2F2 PPP1R12B PPP1R9B PPP2R1A PPP2R2B PRICKLE1 PRKCH PRKD2 PRKX PRSS36 PTBP1 PTPN1 PUDP RAPGEF5 RASGRP2 RBM4 RECQL5 RFTN1 RHOBTB2 RILP RNF138 RPS26 RPS5 RPS8 RTN4RL1 SBNO2 SCN3A SEMA6B SGPL1 SHANK3 SLC12A3 SLC1A7 SLC4A1 SLC50A1 SLC66A1 SMAD2 SMAD9 SMG7 SORBS3 SORCS2 SPATC1 SPEN SPMIP8 SPNS3 STK11 STK25 TAF10 TBC1D16 TCIRG1 TELO2 THBS3 TMEM117 TMEM184A TMOD1 TNFRSF8 TNRC6C TNS2 TNXB TOP3B TRAPPC9 TREX1 TRIP13 TRPC4AP UBL4A UCP2 UEVLD UNKL UPF1 VASN VMA22 WBP2 WDR1 WDR83 WDR86 WWP2 ZBTB12 ZMYND8 ZNF138 ZNF280B ZNF521
Column: ehaf035_supplementary_data.docx-18-Gene

Paper: PMC12046225
